Paper: PMC11459001
Source: Rummagene, which extracts columns of genes from supplementary tables. Genes are given as human symbols even where the study used another organism, and not in the table's order.

Column: main.nxml-Table_2-Target
Genes (18): ACE ADAM17 CASP1 CASP3 CASP7 CASP8 CASP9 HSP90AA1 LGALS3 MMP1 MMP13 MMP14 MMP3 MMP7 MMP9 PTGS2 PTPRC TERT
